Paper: PMC13501391
Source: Rummagene, which extracts columns of genes from supplementary tables. Genes are given as human symbols even where the study used another organism, and not in the table's order.

Column: v1.xml-Table_I-Genes
Genes (6): NANOG, PRPS2, ADSS1, POU5F1, GMPS, SOX2
